Paper: PMC7492617
Gene lists read by software from the paper's tables and supplementary files (Rummagene). Names were converted to human gene symbols, whatever the organism studied; row order is not kept.

Column: fgene-11-00990.nxml--Gene
Caption: 342 common DEGs. Our result showed that seven DEGs had prognostic value for OC (**Table 1**)  Identification of prognosis related signature by Univariate Cox RegressionBCL2A1CCL18CXCR4GYPCMMP12MMP9UBD
Genes (7): CCL18 CXCR4 BCL2A1 MMP12 UBD GYPC MMP9
